Paper: PMC9996941
Gene lists read by software from the paper's tables and supplementary files (Rummagene). Names were converted to human gene symbols, whatever the organism studied; row order is not kept.

Column: 12974_2023_2702_MOESM8_ESM.docx-0-Gene
Caption: calculated as 2−ΔΔCt. All primers were ordered from Eurogentec (sequences available in Additional file **8**)  Additional file 8: Table S1. RT-qPCR primer sequences list
Genes (12): HPRT1, ASPG, SERPING1, AMIGO2, OSMR, FKBP5, S100A10, PPIA, TM4SF1, EMP1, ALDH1L1, GFAP
